Paper: PMC10854124
Gene lists read by software from the paper's tables and supplementary files (Rummagene). Names were converted to human gene symbols, whatever the organism studied; row order is not kept.

Column: 12915_2024_1835_MOESM4_ESM.xlsx-Fig_S3-Unnamed_1
Genes (47): ACTG1, ATP5F1A, ATP5F1B, C18orf63, CDSN, CFL1, COQ5, DCD, DSP, EEF1A1, EIF6, GFAP, H1-2, H2AC14, H2BC9, H3-3B, HNRNPC, JUP, KRT18, KRT7, KRT74, LDHA, LMNA, MYL6, PKP1, PLEC, PLP1, PNMA2, RPL18, RPL37A, RPL7, RPL8, RPS14, RPS2, RPS21, RPS7, RPS8, RPSA, SLC25A3, SSBP1, TFAM, TGM3, TPM1, TUBA1C, TUBB4A, VIM, YBX3
